Paper: PMC12301194
Gene lists read by software from the paper's tables and supplementary files (Rummagene). Names were converted to human gene symbols, whatever the organism studied; row order is not kept.

Column: fgene-16-1617418.nxml-TABLE_5-Gene
Genes (6): ACADSB, IVD, MCCC1, MMUT, OCA2, PCCB
